Paper: PMC11699148
Gene lists read by software from the paper's tables and supplementary files (Rummagene). Names were converted to human gene symbols, whatever the organism studied; row order is not kept.

Column: 41598_2024_80728_MOESM3_ESM.xlsx-feature_weight_per_factor-feature
Genes (1270): CEP295, KPNA3, SAMD9, ZNF326, MT-CYB, UBXN7, KIAA1586, SMARCA5, ZFYVE16, STARD4, GYPE, SKAP2, USF3, HSPA14, PPP3CB, BNIP3L, OBI1, UQCRB, CPLANE1, NBEA, ZC3H7A, ZBTB33, CDC7, PDCD10, CYSLTR2, IL33R, KIF3A, ZNF451, SCAMP1, TBC1D23, SUMO1, MRPL39, DENND4A, TSPEAR, CHORDC1, PPP2R2A, CD69, ASPM, TP53INP1, BMP2K, IFI44L, CBR4, PMPCB, ACADSB, TMEM200B, NPIPB9, ZNF85, THOC7, ANXA1, QRSL1, TRIM61, CLEC5A, TRPC5, SLC35A5, MMUT, HNRNPH3, SUPT3H, ZNF25, ATF2, MOB4, EIF4E, RSPH6A, LRRC19, C1QTNF4, ZNF891, KRT1, KANSL1L, RPS6KB1, ZNF146, RIMOC1, ACVR1C, MAT2B, CSNK2A1, ZNF546, WDR36, ITGB3BP, PHTF2, BANK1, ORC4, NUCB2, CLEC9A, SHOC2, RAB2B, SHOC1, VPS13B, CTDSPL2, TAS2R30, INSIG2, PDE5A, KLF12, ZNF625, RAP1GDS1, TGFBR1, NIFK, SRSF10, LRRTM2, EEF1AKMT1, SPA17, MAP3K20, ZBED11, EXOC5, ATP7A, GAPT, SMARCE1, AAGAB, GMFB, OGFRL1, SULT1B1, TPH1, HRNR, VPS8, LIPA, MT2A, VPS13A, CALHM1, CD3G, ADAM28, SLC26A2, TNFRSF17, ACER3, WDHD1, SC5D, ZNHIT6, RPE, SMN1, CCDC144A, SWT1, KPNA1, SH3GLB1, METTL14, KPNA2, ARRDC3, TLR10, ACOT13, FAM246A, EIF2S3B, MACC1, TUBD1, HORMAD1, MAP1LC3B, PAPOLG, GLMN, SNAP23, ZNF226, FUBP1, WASHC4, PTEN, PLN, ARF4, TTC8, OPA1, BNIP2, YOD1, ZNF281, LAPTM4A, MOB1B, KPNA4, ADAT2, SPATA6, EIF3E, CKAP2, CUL4B, GFM1, LAMTOR3, BLOC1S5, CEP83, VIRMA, MTARC2, ZNF260, DBT, KIF27, CYP3A5, KCNAB1, TBX20, ZC3H11B, POC1B, CEP95, SAMD3, FANCL, ALMS1, KANTR, KNTC1, CBX5, GTF2H2C, C1orf162, SMN2, RAB27B, AP3B1, TFPI, EIF3H, RBM4B, SMNDC1, P2RY10, PHF6, ARHGEF6, HNRNPDL, METTL15, MNDA, RLIM, NXT2, VPS13C, UBR1, SRP72, FAM151B, SLC30A6, RAVER2, RTKN2, CPED1, FAT1, SP4, PAIP2B, TRIM36, WRN, ABCA5, SBNO1, GYPB, RPL22L1, COQ10B, PRPF39, NRAS, GFPT1, ARMH2, TAS2R4, ALOX15B, ZNF443, ATAD1, ZMYM6, GYPA, FMR1, ABITRAM, KLHDC1, TBC1D5, CHM, RPL39, SERINC1, LARP4, CHUK, CEP97, NEDD4, RAB11A, E2F3, ADTRP, DCTN6, FBXO30, CALB1, EBLN2, PRRC1, COPS8, GPATCH11, SPCS2, ZNF654, LEPR, CFAP418, BTF3L4, DDX1, PRKACB, CEP20, VEZT, FZD6, SLC2A12, PIK3C3, HMGCS1, PIAS2, ASAH2B, UPF2, PSMD12, AGL, MBNL2, SUGT1, GPR22, MRPS35, MED31, PHF10, RSRC1, GOLPH3L, STAU2, ENPP4, PTP4A1, TXK, SECISBP2L, LYPLAL1, BLTP1, CYSLTR1, MT-ND4, GLO1, CRYZL1, MTMR7, HEMGN, LEPROT, MAK16, ZNF141, CFL2, SLC41A2, FASTKD3, CCNH, HAUS1, POLK, EIF2S3, MKKS, CCDC116, MRPL19, ATXN3, DRC8, PAPOLA, CCNC, SASS6, CEPT1, DNAJB9, RMP64, UFM1, FAR1, ZNF780B, ECT2, NKTR, ERCC8, SCAI, MZT1, SEC63, AKAP9, DOCK7, USP34, TM9SF3, BRWD1, CD36, GGTLC2, DNAJC10, HSD17B12, CLEC7A, FMO4, ZNF208, CDC73, GPR174, MRPL42, PTPN12, DENR, EEF1AKMT2, BIRC3, NEMF, MBTD1, APPL1, USP15, TAS2R46, ST3GAL6, ACKR4, BEND4, SPX, ASXL2, NT5C3A, LRRC70, SCRN3, IFNK, API5, POLR3F, SLC12A8, CWF19L2, RUFY2, MS4A1, RPF2, OCLN, MTERF1, LNPEP, KBTBD3, TAS2R43, RNF146, TMEM161B, ATM, CSTF3, PCDH9, SKIL, EAPP, NECAB1, VNN1, MT-ATP6, GJA9, VPS26A, GALNT1, ATP6V1C1, SYNCRIP, TTC23L, KIF20B, LY96, NLK, TUT4, TOP2A, HYCC1, MOSMO, NAP1L1, ATG12, DCUN1D1, LRRC69, SCYL2, BZW1, TCAIM, F5, GIN1, CSNK2A3, SNRPE, ZNF358, OTX1, WDR49, PPP4R2, GSAP, PCNP, CASP8AP2, SYPL1, CGRRF1, MT-CO3, CAPZA2, FBXO48, MSMO1, IPO11, PPIP5K2, RALGPS2, EIF2AK2, CHAMP1, TAS2R20, NCKAP1, RGPD4, TIAL1, EIF2S1, BAG5, FANCB, C8orf44-SGK3, POLR2K, MTX3, PIK3CA, LRRC8B, ZNF793, MOSPD1, RABL3, RARS1, ALG14, AK6, NCBP1, YES1, FIGNL1, DHX36, FOXN2, UCHL3, LY6E, CRBN, FRS2, ZC3H12C, ERGIC2, JCHAIN, S100PBP, CHIC1, IREB2, IKZF5, MRPS33, SLC16A7, MCTP1, THOC1, IFI6, GPCPD1, BOLA3, VNN2, TAF1L, ZFAND1, XRCC4, EPS15, GEMIN6, C21orf91, RPAP3, XPO1, TLR1, ASF1A, PLEKHA1, PAQR3, NAMPT, MAP2K6, TMEM69, TDG, ENY2, ACTR6, CDC27, GPR18, ZC3H11A, CGGBP1, TSPAN2, GTF2A2, KLHL28, FDXACB1, CDK19, GPM6B, POLR1F, ZBTB24, SEL1L, ZNF285, UPF3B, TMEM168, KIT, RGPD2, EIF1AX, ZNF717, FKBP3, ATL2, TSLIG1, SSX2IP, ZNF280C, MARCHF1, MED21, FBXL4, TTC14, OSGIN2, H3-5, FER, PPP1CC, HOOK1, QTMAN, CEBPZ, SYCP2, POLA1, MS4A3, ELP4, THAP9, CLEC12B, CLDN23, KCTD4, RGPD3, CCNB1IP1, PIGN, IBTK, PHKB, DSC1, DNAJB14, PARPBP, RNF2, AZIN1, ZBTB41, CALU, SLC16A4, SGO2, GLYATL1B, SLC25A36, MRPL50, ZFAND6, GTPBP10, TERT, BCLAF1, RIPK4, ZNF680, KLRC2, SRP54, DPY19L4, PALS1, PIK3C2A, TGS1, HSD17B13, FNDC3A, NAALAD2, SPEF2, PIGB, RGS18, ABCE1, ALG8, SKA2, NME7, NCOA3, PGGT1B, NT5C2, RAB30, HNRNPR, ARPP19, SYNJ2BP, SEPTIN7, APOOL, PRIM1, MIGA1, ME1, FSD2, COG5, DNAJB7, STRN, MAK, EEA1, ALG10B, VASH2, DCUN1D4, ACYP1, STT3A, TBC1D31, RAD21, KRIT1, RNASE2, HACD2, GDAP2, CDC42SE2, CPNE3, ALDH1A2, RPF1, CEP70, C9orf72, RGPD6, POLE2, IFT80, FAM3C, VPS45, CNTNAP2, CCDC121, SLC38A2, KLRC1, SOCS4, ZMYM1, HSDL2, ZNF121, NAA25, CDKAL1, UBE2K, ZNF207, SLC38A9, PTGR2, CDC50A, PRIM2, PAICS, GPR52, TMED5, RBPJ, SLC36A4, UBE2W, CCDC14, EIF2A, ZCCHC7, NF1, TRAT1, ANGPT1, SLC30A5, SGCB, RAD54B, KIF14, PPIL4, USO1, REST, ESCO1, R3HCC1L, RBM7, U2SURP, SLC5A3, ARL4A, P2RY12, MKLN1, IPO7, PLPP2, OMD, USP37, CP, TRIM59, GOLGA4, TMEM106B, PIGA, PDIK1L, CD24, HDAC8, ELOVL7, PKIA, MCTS1, PTPRK, TNIP3, ACVR2A, PTPN22, MTBP, CREB1, ANGEL2, RYBP, PTAR1, SIGLEC1, TMEM50B, CD28, TRPM7, SUCNR1, PJA2, NAA16, CATSPERB, SENP7, ZBTB26, NPIPA2, MYCBP, STAP1, CTSO, LRRC39, SCN3A, TCEA1, AKT3, TFF3, ARSJ, MT-ATP8, SLC35A1, ZC3H8, SLC10A7, ZNF709, TTC33, IL13RA1, CNOT6L, FBXO25, RASA2, UGT2B11, AP3M1, RAP1A, POLR2B, ZZZ3, STX17, STIL, NUCKS1, CDH20, CXCL8, TAS2R13, SMIM30, MT-ND5, EYS, GAL3ST2, POT1, ZNF507, TWF1, RFX3, PPP6C, ZNF770, ACSL4, HNRNPA1L3, ZBTB1, ZNF816-ZNF321P, GPR171, RTTN, CEP162, PRUNE2, SPDL1, SH2D4B, DARS1, YTHDF2, KIAA0232, TRDMT1, SRP9, DIABLO, NBN, GCNT4, KIAA0586, SH3BGRL2, CLK4, SNX4, SELENOI, REEP3, CRIPT, ARL1, NUP54, TAF1D, NUFIP2, AGTPBP1, CCT8, YIPF5, RHBDD1, GPR34, MRPL13, TSLIG2, DDHD2, KIFAP3, NEDD1, GOLGA7, JMJD1C, ZNF117, SEC62, ERP44, CWC27, PALS2, MFSD8, NDUFA5, MSH2, CEBPZOS, ANKRD28, XRN1, CCR6, MYNN, PLEKHN1, ZGRF1, RAB1A, ABRAXAS1, CCDC7, MYL12A, RRAGC, RRP15, PSMD1, IMPA1, ELOVL5, ARL5A, FEZ2, RGPD1, SEC22B, POLR3G, PYHIN1, MYSM1, CACNB4, PITPNB, NCK1, COPS2, NAA15, BRAF, MT-CO2, CXCL17, LCA5L, GPR82, CCP110, HMGCR, SGK3, PIKFYVE, POLD3, UMAD1, TLR8, RC3H2, RARB, ZRANB2, C1GALT1, SLAMF6, KNL1, YBX1, ZNF148, IKZF2, SUV39H2, KLRD1, SS18, SLC9B1, PPWD1, IFNAR2-IL10RB, LMBRD1, METTL24, INSL6, GPR183, TTC21B, ZNF660, RBM18, TRNT1, ZNF845, RHAG, CFAP97D2, ACAT1, HEATR1, LAMP2, AIDA, PTS, LPAR6, VBP1, UBXN2B, PDK1, OMP, CLEC2B, TAS2R14, SLC4A11, MAGOHB, ATG5, SPTLC3, PARP11, FASTKD2, FASTKD1, MT-ND2, C16orf90, TMEM182, UBA6, DLD, EVI2B, TXNDC16, RGPD8, NDFIP2, TENT4B, VAMP4, IRAK3, CD47, RAB18, XPO4, ZFP62, IL6ST, TMC5, ERLEC1, CAPZA1, ORMDL1, MRPS10, NSUN3, HELZ, CDC5L, ATRX, LYSMD3, THOC2, COL23A1, IMPACT, COPB1, STXBP3, MAP2K4, DCAF6, SLC30A7, ZMYM2, CHML, DNAJC13, ELK4, ADD3, CALM2, MPZL3, CFAP44, OLA1, HPRT1, DTWD2, ERCC6L, EIF5B, PDS5B, CNOT7, GORAB, FAM111B, ABHD12B, DDX18, FAM227B, CNTD1, ZNG1A, LTN1, IFT56, EIF3J, GPHRA, MPHOSPH9, GEMIN2, TIMM23, AKAP11, LATS1, MTMR2, COX20, GLS, NABP1, LZTFL1, SLC2A14, DHX40, HMGN3, ZNF638, TMEM68, DPP8, ATP5PB, ATR, STMP1, NIPSNAP3B, SRFBP1, P2RY13, NPAT, INPP4B, CNOT6, SPOPL, KLRF1, ETFRF1, ZC3H11C, MT-ND3, TBPL1, CD96, STRBP, SKA3, RPS6KA3, RBM48, STRADB, BRWD3, PPIG, LDAH, ZFP14, AP4E1, SCFD1, FBXL13, ESD, TBC1D15, CSE1L, FSIP2, KPNA5, NDC80, UFL1, PP2D1, RICTOR, IMPG2, RAP1B, HSD17B11, MTM1, HACD4, UTS2, ATP11B, S100A12, G2E3, GNRHR, CAMK4, CFAP97, CTXN2, TPK1, GABPA, RAB8B, TFRC, GEN1, REL, MIER3, HEATR5A, CCNT2, MT-ND1, VMA21, MED6, RNF175, RORA, SLC60A1, PUS3, RCHY1, FRMD4B, ZC3H6, RABGGTB, EXOC6, LIPN, JSRP1, CXCL5, RANBP2, DYNLT3, TMEM167A, CDC42BPA, TEX9, BRCA2, TFEC, ZNF780A, ADAMTSL2, UACA, TARP, DNTTIP2, DCLRE1A, SH2D1A, MEF2C, SLC16A6, PANK3, RNASE6, TMEM209, NUP153, KLHL5, MIS18BP1, C6orf62, SLC25A40, EPC2, PRP4K, DDI2, IMMP1L, SPIN1, MBNL3, SPART, TANK, AK9, USP16, HSPA13, MTREX, UBE4A, DECR1, PRKD3, HGF, B3GALT2, ZNF273, CLCN3, CCDC102B, ZMYM4, CCNT1, AP5M1, CLIC4, NUP37, HAT1, TSN, MED13, SEC24B, MME, KYAT3, FZD3, P2RY14, MBOAT2, MARCHF7, SLFN14, GTF2A1, HDAC2, SLITRK4, CHD9, FSBP, HCFC2, ZNF644, CCDC82, GCSH, PCMTD1, TAB2, STAM2, KATNBL1, TBCEL, MANEA, TIA1, MT-ND6, HYCC2, TBL1XR1, TAB3, ORC3, LIN7C, CENPI, KLHL24, MORF4L1, DDX52, RECK, OMG, MST1R, BORA, ASTL, MT-CO1, IRAG2, ZNF480, MOSPD2, PDZK1, CROT, RGS17, MT-ND4L, KIF2A, DNAJC6, BLOC1S6, DDX10, RB1, YIPF6, TMEM126A, FASTKD5, RNF6, LCORL, MRE11, CMPK2, RNFT1, SLC4A7, PNPLA8, LMOD3, BIRC2, ARHGAP15, KLRC4, RAMACL, FAM91A1, SACM1L, ABI3BP, LRRC17, USP12, WDR19, ING3, PARP8, ENKUR, SUPT20H, KIAA0408, NDUFB4, FAM114A2, CCDC66, TMA16, FRYL, NEK1, ZKSCAN8, WNK3, EMC2, PRKAA1, CETN3, LIN7A, KRAS, STK38L, MRPL47, ASNSD1, LCLAT1, MYCT1, TBK1, RC3H1, TIPIN, ZHX1, UBE2B, METAP2, GPR17, NEXN, ZMPSTE24, FILIP1, CD160, GPBP1, SNRNP27, LRRC34, GPHRB, ARID2, ARAP2, LGALSL, GAREM1, RBM41, ERI1, MCOLN3, KRR1, QSER1, SLC15A2, SIKE1, OCIAD2, FYTTD1, ODR4, PSMD10, BRIP1, NOL11, ABCC4, TFAM, MEIS1, CD226, ZUP1, KCTD9, MRPL1, BCAT1, SMC3, WDR41, MFAP3, MIER1, TSNAX, EIF1B, CFAP73, TMX3, CA2, KCP, UPK3A, ACTR2, R3HDM1, CLOCK, PFN2, C5orf22, CLEC12A, PICALM, CERKL, FBXL5, LIX1, ISG15, GNPAT, C3orf49, HIBCH, COMMD8, FEM1C, PSME4, AQR, RNF141, SNX13, MGAT4A, STEAP4, ZNF280D, ZNF143, CUL1, NAPB, C5orf58, BTLA, CEP44, RCOR2, DERL2, CSTA, CEBPG, C3orf52, RCOR3, MORC3, GREB1, ARHGAP12, RANBP6, SAMD8, YTHDF3, ZDHHC17, RGPD5, PTBP2, PEX13, TLCD4, LGALS8, PPBP, MED23, AP1S2, NDUFS4, LRRC24, POU5F1B, N4BP2L2, GLIPR1, TMEM156, POGLUT1, MTIF3, C11orf65, MTERF3, CGREF1, ZNF483, TBX10, MTUS1, STAG2, GNL3, RBBP4, PSMA3, ARHGAP5, RESF1
